Gene lists read by software from the paper's tables and supplementary files (Rummagene). Names were converted to human gene symbols, whatever the organism studied; row order is not kept.

Genes (10): APC ATM EGFR KRAS LRP1B NF1 PRKDC PTPRD STK11 TP53
Column: 1471-2105-14-363.nxml--Gene
Caption: of driver mutations and its confidence for each sample in Additional file 3: Table S**2**  Estimates of the mean time of alteration in cell divisions with its 90% CI for the driver genes from lung dataAPCATMEGFRKRASLRP1BNF1PRKDCPTPRDSTK11TP53

Paper: PMC3903072
